Gene lists read by software from the paper's tables and supplementary files (Rummagene). Names were converted to human gene symbols, whatever the organism studied; row order is not kept.

Genes (199): CLOCK, MET, COL5A1, TNFRSF1B, DLG5, CNR1, HNRNPC, NHERF1, PPARD, SLC12A5, DRD1, IGF1, PDGFC, AHI1, DICER1, NFKBIA, GPATCH11, FLT1, ADIPOR2, COTL1, FKBP5, MTAP, DOCK1, TCTA, NLGN4X, EIF4B, FSTL1, CDON, TOR1A, NR3C1, KIT, PTGIS, PTEN, PRKCA, CARD8, SP4, SLC1A3, SQSTM1, TLK2, BHLHE41, SNAP25, CPLX2, GMEB2, SLC15A4, NCALD, DOK5, CLU, MTRR, CD46, JAK3, MBD2, RELL1, CELSR2, ZNF627, AGT, ACVR2A, FARP1, ETS1, TGFBR3, SNCA, GLS, KCTD20, EDA2R, CMTM6, EFR3B, HTR2A, GZF1, CRHBP, VAPA, IRS2, CAVIN1, TMEM106C, TPM3, NSD2, GPR85, RRP15, CHRM2, ITGAV, XRCC5, BMPR2, PDE4D, LIPA, IGFBP3, GABRA2, PLEKHA1, SLC4A7, SOX2, HINT1, PPARA, CYCS, OPHN1, SLC1A1, SYT13, DLX1, BMPR1B, CAST, EFNB2, KCNB1, APC, USP24, SLC9A9, WBP1L, SPATA6L, KCNJ10, RPH3A, TET1, KLC1, AKAP12, CCDC117, ATP1A2, VHL, CAV1, PIP4K2A, IGFBP5, TOM1L2, IGF1R, TTPAL, HOMEZ, OLR1, CD83, ANKH, ATP8A1, CASP3, SREBF1, MAPT, KCNK2, LIG3, GREM1, WFS1, CCND1, ERAP1, SRD5A3, TGFBR1, BAG5, ADCY9, LDLR, CALM1, DCN, ADIPOR1, MEF2A, NTRK3, STAT3, SORL1, TP53, GABRB1, SORBS1, NBN, ATP1A3, C6orf62, MAOA, ESRRG, MT2A, RPA1, ATP6V1A, GNAS, INSR, KIAA1549, SLC25A27, OPN3, KIF3C, ADGRL1, TMEM167A, GRIN2A, S100B, CNDP2, UBE2Z, PEX19, ZHX2, PDP1, PTPRM, XPA, FDFT1, KLHL5, SELENOP, PMS2, IFRD1, MANEA, PPARGC1A, FEM1A, FXN, TPD52, GFPT2, MYH9, ENPP1, FSTL4, CDK5R1, LPIN2, RPS23, CYP1B1, FGFR1, ATF1, C9orf72, RCBTB1, UBE2I, ALDH5A1, TOX, SELENOS, VEGFA, RGS6
Column: elife-10421-supp3.xlsx-3A_3_UTR_targets_with_SNPs-GeneSymbol_y
Caption: including SNPs associated with autism, schizophrenia, depression, AD, and PD (Figure 5—figure supplement 1, **Supplementary file 3A**)  Supplementary files 3A-F. (A) Overlap of nELAVL 3’UTR targets and genes with disease associated 3’UTR SNPs. List containing transcripts with nELAVL 3’UTR binding with disease associated 3’UTR SNPs (245 SNPs mapped to 200 genes). Included are Entrez Gene ID and Symbol, rpkm and log2 cpm, nELAVL 3’UTR binding information (peak number, log2 nELAVL binding (CLIP tags within peaks were summarized per transcript), and log2 normalized nELAVL binding (CLIP tags within peaks were normalized for mRNA abundance and summarized per transcript) in human brain), SNP information (coordinates, associated disease), and, if applicable, information on overlapping peaks (name, hg18 and hg19 coordinates, PH (PeakHeight), PH normalized for mRNA abundance). (B) CLIP and RNAseq data of AD-related genes List of 96 AD-related genes. Shown are Entrez Gene ID and Symbol, rpkm and log2 cpm, and the peak number, log2 nELAVL binding (CLIP tags within peaks were summarized per transcript), and log2 normalized nELAVL binding (CLIP tags within peaks were normalized for mRNA abundance and summarized per transcript) of peaks (if applicable) in human brain. Top targets are indicated in in the last column. (C) Overlap of top nELAVL targets and GWAS-associated AD genes. Displayed are 77 top nELAVL targets with AD-associated SNPs (p< 0.001). Entrez Gene ID and Symbol, rpkm and log2 cpm, and the peak number, log2 nELAVL binding (CLIP tags within peaks were summarized per transcript), and log2 normalized nELAVL binding (CLIP tags within peaks were normalized for mRNA abundance and summarized per transcript) of peaks (if applicable) in human brain are shown. (D) nELAVL binding sites in control and AD subject brain. The table contains 113,671 nELAVL binding sites that are bound in control or AD brain and that present within expressed genes. Included are PeakName, hg18 and hg19 genomic coordinates (chromosome, start, end, strand), Entrez Gene ID and Symbol, genomic region, PH (PeakHeight), PH normalized for mRNA abundance, and BC (biological complexity) in control and AD brain, and log2 cpm (counts per million CLIP reads per peak), log2 FC (fold change), p and FDR values comparing PH between control and AD brain. (E) Splicing changes in AD Displayed are 170 alternative splicing (AS) events that change in AD. Shown are AS event information (Name, hg18 and hg19 genomic coordinates of the AS event and the alternative exon), Entrez Gene ID and Symbol, exon inclusion fraction in control and AD brain (PSI), the change in exon inclusion (ΔI), p and FDR values comparing PSI between control and AD brain. Among the differentially spliced exons were five nELAVL regulated exons (validated in IMR-32 cells), which were adjacent to 8 intronic peaks). For those exons, alternative exon inclusion in mock and nELAVL RNAi (PSI), the change in exon inclusion (ΔI), p and FDR valu [...]

Genes (93): MTHFD1, TP73, PSEN1, VPS35, HLA-DRB5, KIRREL3, APLP2, TNK1, KCTD2, MAPT, ABCA7, APOE, PICALM, GAB2, NME8, CELF1, CLU, TP53INP1, EPHA1, APBB3, APP, ACE, CASS4, BACE1, FSHR, NR3C2, APH1B, BIN1, APPBP2, APLP1, GRIN3A, SORT1, CELF2, SORCS2, RYR3, LRP1, TEK, PDE1A, RIN3, MARK4, BLOC1S3, CR1, DSG2, HLA-DRB1, BCHE, IDE, APH1A, NEGR1, TFAM, FGF1, NCSTN, ARHGAP18, MAB21L1, XKR4, NPAS3, PLXNA4, PSEN2, SEMA5A, SLC25A21, INPP5D, MEF2C, CD33, ZCWPW1, TTBK2, PRKN, APBA2, SLC24A4, SORCS3, PSENEN, PDGFD, SORL1, IL1B, MYO18B, CDH13, ADAM10, PTPN5, ATP5PD, SORCS1, PTPRD, ADAM9, PTK2B, GRIN2B, IGSF21, APBA1, CD2AP, FHIT, MTOR, MS4A4A, APBB1, FERMT2, ADAM17, CST3, APBB2
Column: elife-10421-supp3.xlsx-3B_AD_related_genes-GeneSymbol

Genes (75): IMMP2L, CNTN5, KIRREL3, FOXK1, WWOX, CHSY3, OXR1, TMTC2, UBE2E2, ETV6, SGCZ, C2orf69, MTUS2, LRP1B, TULP4, RUNX1T1, ASIC2, NREP, PTEN, SMYD3, NALF1, ARL15, MAT2B, DLG2, LRRN1, OSBPL10, GRIK2, RBFOX1, COTL1, FOXO3, FNIP2, SLC22A23, PCDH9, ATXN1, GPC6, SLC44A1, SLC2A13, TIAM2, NXPH1, MAGI2, TSPYL5, STXBP6, ST8SIA1, GRM7, LIMCH1, TAFA1, CADM2, PRKAG2, AUTS2, CTNNA3, HFM1, DCP2, PIP4K2A, SEMA6D, LINGO2, PTBP2, LRRTM4, ZNF770, SATB2, PDE4B, DPYD, ROBO1, AAK1, FNBP1, CACNA1C, KCTD1, PCDH10, ARID5B, MAF, SRGAP3, PHLDA1, BCL11B, PLCXD2, XYLT1, NRG3
Column: elife-10421-supp3.xlsx-3C_Top_targets_GWAS_associated-GeneSymbol

Genes (149): ENTREP3, POC1B, AFMID, PRR4, IKBKB, KYAT3, DROSHA, STAU2, PBRM1, AKAP13, ZC3H11A, SNX19, SEC16B, BDH1, LAS1L, BLOC1S6, APIP, NT5C2, RSRP1, RICTOR, CREM, EML4, SLC25A26, ARAP3, ZMYM5, SEZ6L, NQO2, LRRC20, ANKDD1A, RBM23, ARMCX2, DYNC1I2, GCFC2, PTPRF, HNRNPC, PPP4R3B, CAPN7, TOP3A, GLMP, MFF, RBL1, PRKD1, DIAPH2, CSNK1A1, CAST, CARD8, NDUFAF7, C1orf50, ADAT1, DNAAF4, IRAG1, SH3KBP1, POLDIP3, RBBP6, KCND3, TMTC4, TMEM175, SLAIN1, BIN1, HNRNPDL, URGCP, PXK, DZIP3, PIKFYVE, CPNE6, PDE9A, ASCC2, ST7L, THSD1, PDLIM7, AFDN, SNX2, MYLK, ZNF268, ACAD10, TSLIG1, EAF2, CLYBL, SH3GLB1, FBF1, NBPF3, SNX21, METTL2B, ANKAR, NME6, SLC35D4, RPL7L1, CAPN3, ARL16, ABLIM1, PAX6, SULF1, HECW1, CHFR, MBD1, MTX3, ACSF3, NEK11, HMGN1, CDKL3, VAV2, PKM, ZNF280D, NSFL1C, RNH1, REPIN1, ZNF419, LRRCC1, LRRC37A3, PTPRD, KDM6A, SKA2, NIN, OSCP1, CSNK1G3, CD46, METTL22, PMM2, RIMS2, SIRAL1, RYR2, TET1, TRAF3, ACER3, ALDH8A1, CFAP69, WDR27, RPGRIP1L, ACADSB, HAP1, SORBS1, HNRNPA2B1, P4HA1, FBXL4, DEPDC5, NKTR, ZNF584, C20orf96, CDK10, ZNHIT3, ZNF227, ST3GAL6, PHACTR2, CCDC148, ENOSF1, DHX34, TTC3, ACSL3, RGR
Column: elife-10421-supp3.xlsx-3E_Splicing_Data_AD-GeneSymbol

Genes (977): BICRAL, CREBZF, WDR82, SEMA3E, GPR137C, CACUL1, MAN2A1, ZNF320, SERBP1, DLGAP4, YPEL2, MTPAP, ST6GALNAC5, TSPYL1, SC5D, TNKS, TTC33, CELF2, RAPH1, PPP1R9A, NPAS3, LURAP1L, KLHL32, TMEM245, ANKRD17, SPIN1, SEL1L, MYADM, PDS5B, TENM2, RBM15, GNG4, YAF2, H2AZ2, MVB12B, CLASP2, MMGT1, IRS2, SAMD12, SLC5A3, YOD1, IKZF2, HIPK1, SH3PXD2A, NBEA, WDFY3, TBL1XR1, PEDS1-UBE2V1, NCOA5, RGS6, SRSF8, CNR1, RAP2C, XYLT1, PTPRJ, SLC12A6, FOXN3, RBFOX2, ETV5, ZNF148, MMP16, POM121, RBMS1, CCNY, CADM2, CADM1, EFNA5, SYNPO2, RALGAPA1, GRK3, TTC3, TRIM2, IRF2BP2, LMO3, NCAM1, CHSY3, AGPAT4, DTD2, CYLD, NBPF20, DYRK1A, SPOPL, SLC8A3, NHLRC3, IRS1, CALN1, PPM1A, NSL1, ADARB2, JPH1, CMTM4, PRKN, CBX5, HAPSTR1, CDON, FDX1, ARID4B, TBC1D12, SLCO1A2, NRXN1, TRMT9B, GMFB, DNAJB9, ST13, ZNF708, EIF4E, PCDHA4, ZNF507, ALG9, CBL, ENOX1, PRKAG2, WDR26, KCTD8, DAB1, PMP22, PLCXD3, HELZ, BPNT2, NOG, SRRM4, TSHZ1, LSM14A, PTEN, LARP4B, CDC42SE2, TMEM165, PLD6, RAP1B, SGCZ, RMI2, THBS2, PDE3A, KIRREL3, ZDHHC21, DUSP19, MEF2D, PDZD2, PAIP2B, CNOT2, ALG10B, FOXO3, SPATA6, DENND2C, RNF220, GREB1, PPP1R15B, CNNM2, TCF4, TNRC6B, ZNF706, CACNB4, MKLN1, TMEM45A, LRRN1, IGF1, BCL11A, TMEM41B, NOVA1, MTX3, PLEKHA5, FAM107B, SGPP1, JAZF1, ZHX2, UNC79, TMEM108, XPO4, CACNA1C, NXPH1, MAGI1, GNAI1, IGF1R, CBR4, NT5DC1, UBTD2, SEMA6D, GPHN, SYNDIG1, LRRTM3, LARP1, GASK1B, KCNA2, LSM11, RIMOC1, ARL5B, SLC35B4, PDE1A, ZNF529, CYB5B, ANKRD28, SMAD4, XXYLT1, MLLT10, RUNX2, GPR85, NT5DC3, RPS6KB1, ZNF595, PRDM2, CSRNP1, PCDH19, GPC6, SDK1, SPRYD7, VPS36, SETBP1, CMPK1, SLC25A51, HFM1, ARID1B, DENND5B, TTL, PPP1R2, MACROD2, NSD2, FOXP1, FAM91A1, LZTS1, DNAJC6, PAQR9, THRB, MAP9, PPM1E, HIC2, ZBTB20, FUT9, NFAT5, MED13, TTLL13, DNAL1, PELI2, HIVEP2, FKBP5, LRRTM4, NAPEPLD, TMEM64, GABRG3, SNRNP48, MTUS2, MDGA2, MIDEAS, STEAP2, SLC44A5, IGSF11, FBXW2, PGM2L1, SERTM1, ST8SIA3, HS6ST2, WWOX, OSTM1, LARP4, BCAT1, NMNAT2, FRS2, NAA30, CAMKMT, RNF144A, BEND4, FOXK2, DYRK2, LIN7C, NCAM2, CHIC1, RNF38, SCN1A, SEMA6A, TMEM132B, PIP5K1A, CDK5R2, HACE1, UBE2R2, CDK19, STRN3, AFF4, SRP9, SKIDA1, KLF12, ADAR, GRID1, SOBP, EEIG2, UBE2D3, FNIP1, HNRNPA1, LRRC7, XTBD1, CEP97, SSH2, CAV1, NEGR1, KIAA1217, CELF1, SGCD, PGPEP1, SIPA1L3, ERBB4, FAM194C, KLF9, AGPS, ZNF169, ASIC2, HLF, SPRED1, NLGN1, SESTD1, CREB5, TENT2, FOXK1, SEPTIN10, MTMR9, MED26, LPGAT1, ANKRD50, SPDYA, DPY19L1, DCBLD2, FOXN2, MAPK6, TRUB1, TAMM41, DAGLB, ZNF385B, GNAQ, EGR1, ANKS3, EIF1AX, ZC3H11A, RBFOX1, TRPS1, DCUN1D4, NKAIN2, TOX, C1orf21, MAF, TPM3, CANT1, ACBD3, PURG, GK5, C1GALT1, FNBP1, SLCO5A1, KCNIP4, ABL2, PCDH10, ZNF587, FMR1, SPOCK3, ERRFI1, KCNJ3, RICTOR, RCHY1, AFF1, GCOM1, GABRB3, FUT8, PRKACB, ZBTB38, GRIK2, SKI, HNRNPH3, PCNX1, EEF1AKMT3, ARID5B, VDAC2, RC3H1, CPEB3, RRP15, NBPF11, DDX6, ZNF655, SSR1, MEMO1, ATF3, SLC25A53, EIF2S3, MIER3, EDEM1, IL4I1, ZNF292, TAFA2, ATG12, ST8SIA1, FSD1L, POGZ, TMTC1, ATXN3, KCNMB2, DYNC1I2, RAB3IP, ST18, BCL11B, SOCS4, GNG7, S100PBP, ZNF283, MOB1B, RAB3B, VAPA, ZNF346, MED13L, CNOT6L, STXBP5L, IRF2BPL, BMPR2, HNRNPA3, GNL3L, KCTD16, LRRC58, ZFAND3, FRYL, KCNA1, RALYL, PGAP1, IMMP2L, GLB1, NELFA, SLC30A7, CXADR, CYP20A1, GLIS3, GATAD2B, AOPEP, TMEM248, TMEM169, HS3ST4, MAL2, FLRT2, RGS4, FAR1, XIAP, ZNF518B, ZNF451, SEH1L, USP42, FOXO1, PHLDA1, NREP, PURB, MSL2, PPTC7, NUFIP2, KCNMA1, AMBRA1, TGOLN2, PCDH11X, CFL2, OSBP2, ADGRB3, HIPK2, ZNF518A, HCN1, ZZZ3, ZNF682, ELAVL1, ATXN2, TMCC1, RASAL2, TNRC6A, RAB12, CRACD, VCPIP1, COL4A5, F8A1, RNF2, PCMTD1, RPRD2, NCKAP5, ZNF770, SNTB2, BLOC1S6, GULP1, KANSL1, TSPYL5, WIPF2, ZCCHC3, CREB3L2, ATXN1, JMJD1C, SEC63, AKAP11, BTBD9, VKORC1L1, XKR4, GALNT11, SLC6A15, LRRC8C, ZNF516, TANC2, RCOR3, SH3TC2, C5orf15, FIGN, DCAF16, ZNRF1, FRMD4A, NLK, BAG5, PAK2, ZFHX3, CTNNA2, TMEM170B, CACNB2, ZBTB44, NHS, ZNF264, AFF2, KLF3, NRG2, TCF12, SMAD5, NALF1, ST6GALNAC3, NOS1AP, ADA2, OR2L13, ACER3, ACTB, CBFA2T2, BACH2, FBXL14, EIF5A2, KBTBD6, MAGI2, UNC5D, KIF1B, MRPL19, ZCCHC7, RSBN1, ZNF22, PDE4D, SLC35F1, AFF3, HYOU1, PCDHB9, SATB2, DCUN1D1, QKI, HEXIM1, GPR63, MAP4, APPBP2, SLC25A36, ARIH1, RALA, HTR4, KIF3A, ELL2, CACNA2D4, PPM1H, STXBP6, GRIA4, PTBP2, BCAP29, GOLT1B, SDE2, LDLRAD4, IL1RAPL1, CRKL, EPM2AIP1, EXT1, LRRC4C, MIEF1, ENAH, PLCB1, JUND, PIP4K2A, MAPK1IP1L, TNPO1, FAM53B, ZNF680, ADARB1, PTPRK, FBXL7, ARHGEF7, ZNF106, PLEKHA1, USF3, MRTFB, SH3BGRL2, LCOR, SCAMP1, PRH1, ARPP19, YTHDC1, CBLN4, TGIF1, ALKBH5, FNIP2, UBFD1, GNAO1, ZBTB34, BTBD3, AAK1, C6orf62, SLCO3A1, SUSD6, DNAJC16, PRKCI, SLC7A1, RERE, SYT14, ANO7, SLC12A8, USP31, CBLN2, ABI2, SLC39A11, STK24, SPCS2, ADRA1A, CHD2, GRM5, DIP2B, DPY19L2, LYRM7, CDC42, BICRA, ETV6, PHLPP1, ST8SIA4, FBXL17, GRID2, PTP4A1, ARB2A, PEG10, DLG3, TMEM200A, PSPH, B4GALT6, PCDHGB5, TULP4, GLB1L3, SMAD2, NLGN4X, RBPJ, HUS1, ZFAND5, DNAJB14, LRRC8D, RAD54B, UNC5C, HYCC2, GPATCH8, MAFB, PLCL1, NRSN1, FAM117B, MB21D2, OSBPL8, TGFBR1, CDK5R1, SLC44A1, ANKH, PRRG1, PDE4B, ETV1, ZNF644, PNMA2, SPAG1, ATRX, TIMP2, FGF12, FAABTP, RABGEF1, EVI5, SH3GL3, ACTR2, TET3, ARK2N, DICER1, SMS, NPTX1, YWHAZ, WDR20, AHDC1, OPCML, KCTD1, METAP1, DCX, SELENOI, CASZ1, YTHDF3, CITED2, PLEKHA2, LINGO2, RO60, SNX30, PPP1R12B, SMYD3, NUS1, C1QL3, ROBO1, HS6ST3, DIPK2A, FEM1C, ABHD2, FRMD5, ELAVL3, C2CD2, AGBL4, PTPN18, RAB11FIP2, FGF14, LURAP1, DNAJA4, COTL1, TENT4B, ARHGAP5, REPS2, PAN3, MXD1, MOB3B, KCND2, RAP2B, UBE2G1, GINS1, DSCAM, TIAM2, SFRP1, MYEF2, TAFA1, PPM1B, TMEM106B, ITGB8, PCDHA3, NRG3, HECW1, ZNF345, HNRNPA0, RBM8A, OPRM1, MTSS1, KCNC2, KCNQ5, TMEM65, GRPEL2, KDM6A, SLC8A1, ABHD13, NF1, TNFSF9, SPTLC1, CDC42BPA, GLCE, RTN3, CD47, ARL15, HCN3, BTF3L4, PALM2AKAP2, NUCKS1, UBE2K, STK35, GOLPH3L, OSBPL10, LONRF2, PDE12, ADCY9, TXLNA, TMEM135, JCAD, SLC22A23, FBXO3, ANKS1B, CPEB4, CA13, CNTNAP2, MLLT3, TTPAL, ZBTB18, SERPINB9, LRRTM2, PLCXD2, INO80D, CPSF6, SPOCK1, PRKAA1, ZNF714, PRKAA2, CLDN12, NTRK2, CSMD3, THEMIS, B4GALT5, LIMCH1, CCR6, CDC14B, RYBP, DPP10, MRPS6, MARCHF1, DLG1, ARL4C, PWWP2A, RORA, TMTC2, DIP2C, DUSP10, GABRA4, CLCN4, UBE2E2, MAP7, MTG1, TSPYL4, ADCY1, PAG1, DLG2, CDKL5, CENPP, TMX3, DNM3, LRFN5, KCMF1, RAB22A, BCL2, MBNL1, NKAIN3, WIPF1, HECA, KLHL42, MARCKS, HDAC4, SRGAP3, SPPL2B, CDK6, PDP1, ZNF709, ADK, TMEFF2, FRMPD4, GAD2, PHC3, HMG20A, SMU1, HS2ST1, PLXNA4, ARID1A, GABRB2, ACVR1C, RUNX1T1, LBH, ZBTB41, TICAM2, CNTN4, AUTS2, NEXMIF, TG, NFIB, CNTN5, ASXL1, PHF14, POLI, PCDH7, OTUD7A, PCDH9, BNC2, MIDN, ZBTB21, UBE2W, PTPRD, ZNF493, CNOT7, PPP2R2B, LRP1B, SHANK2, ETNK1, FBXO45, FAM168B, CLIP4, PDE8A, METTL15, LAMP2, TMTC3, ABHD17B, C16orf46, TSPAN13, CCDC126, ZEB2, POU3F1, EXOC5, WDR33, SUDS3, PDE1C, AGAP2, SHISA2, NAV1, ZC3H12C, GABRG1, RAB8B, FAXC, DOCK4, TIGAR, PSPC1, ZNF626, ARRDC3, UBL3, MN1, CTNNA3, NFKBIZ, CAMTA1, C2orf69, KLHL3, SLC38A1, CCND2, RIMS2, ICA1L, KRAS, MLEC, DCP2, KIAA1328, SLC12A2, XKR6, SLC2A13, CDC27, NSRP1, INSR, SLC7A14, LRATD1, POU3F2, BRWD1, C5orf22, ELOVL4, CCSER2, ANGEL2, PCLO, GRM7, FXN, ZNF519, CSMD1, ASB1, C5orf24, CPEB2, ZBTB39, CHRM3, EXOC8, KATNAL1, MAT2B, KDSR, CCSAP, RAPGEF6, KIAA0232, NRG1, IHO1, KLHL28, SCN3B, DOCK3, PRKCA, NR3C1, EGR3, SHB, NRXN3, SS18L1, CERS6, SMURF1, IPCEF1, DPYD, TRIM33, OXR1, ZNF483, CEBPA, TSGA10, TRIB2, ZDHHC14, PCGF5, ARF6, ZNF875, MORF4L1, SAMTOR, RHBDF2, ZC3H6, USP47, VAMP4, KSR2, GTF2E1
Column: elife-10421-supp1.xlsx-1E_nELAVL_top_targets-GeneSymbol
Caption: in human brain we performed CLIP on postmortem brain samples of eight human subjects (**Supplementary file 1A**)  Supplementary files 1A-F.(A) Sample summary. Shown is subject sample information including postmortem interval (PMI), age, pathology diagnosis, cognitive performance assessed by clinical dementia rating (CDR), plaque pathology assessed by plaque counts, and neuritic performance assessed by Braak staging (BB), as well as read statistics, used linker indexes, and batch information for RNAseq and CLIP data for brain and IMR-32 samples. (B) RNAseq data from human brain List containing 14,876 genes that are expressed in either control or AD brain. Shown are Entrez Gene ID and Symbol, rpkm, log cpm, and the comparison between control and AD brain using edgeR (log2 average cpm, log2 FC (fold change), p and FDR values). (C) nELAVL binding sites in human brain. The table contains 74,423 peaks in human brain that mapped to transcripts expressed in brain. Shown are PeakName, hg18 and hg19 genomic coordinates (chromosome, start, end, strand), Entrez Gene ID and Symbol, genomic region, BC (biological complexity), PH (PeakHeight), and PH normalized for mRNA abundance. (D) nELAVL targets in human brain. Shown are 8681 genes with nELAVL binding sites in human brain. Entrez Gene ID and Symbol, rpkm, log2 cpm and the peak number, log2 nELAVL binding (CLIP tags within peaks were summarized per transcript), and log2 normalized nELAVL binding (CLIP tags within peaks were normalized for mRNA abundance and summarized per transcript) of total, 3’UTR and intronic peaks are displayed. Top targets and top 3’UTR targets can be extracted by selecting the top 1000 targets according to log2 normalized nELAVL binding or log2 normalized 3’UTR nELAVL binding, respectively. (E) nELAVL top targets in human brain. List of top 1000 nELAVL targets in human brain. Entrez Gene ID and Symbol, rpkm, log2 cpm and the peak number, log2 nELAVL binding (CLIP tags within peaks were summarized per transcript), and log2 normalized nELAVL binding (CLIP tags within peaks were normalized for mRNA abundance and summarized per transcript) of total, 3’UTR and intronic peaks are displayed. Information on the validation of nELAVL-mediated regulation is included if applicable. (F) PPI Cluster analysis of top nELAVL targets in human brain. Enriched terms of nELAVL top target gene clusters in the PPI subnetwork. The Benjamini-Hochberg corrected p value is < 0.05 for all terms. For large gene clusters (≥20 genes), enriched terms containing no less than 4 genes from the cluster are shown in the table; for small gene clusters (<20 genes), enriched terms containing no less than 2 genes from the cluster are shown. Terms are ranked by increasing p value and only the top 10 terms with a p value <0.05 are shown.DOI: http://dx.doi.org/10.7554/eLife.10421.035

Genes (37): GNG4, HCN3, MAP7, VASP, KCTD3, RIT1, PPP1R1A, ABLIM2, AKR7A2, MOB1B, SEMA4A, OLIG1, REEP5, RBBP4, CADM2, SIRT3, RAB6B, JCAD, ROBO1, LHFPL2, SCRN1, NUP93, MGST3, FOXC1, YWHAG, KCNMB2, GNPDA1, XBP1, DCAF7, GLIPR2, DPY19L1, GREM2, POLG, DAZAP1, STRN3, XPOT, TNPO1
Column: elife-10421-supp2.xlsx-2A_3_UTR_targets_mice-GeneSymbol_human
Caption: human brain. 37 of these 91 transcripts were nELAVL 3’UTR targets in human brain (**Supplementary file 2A**)  Supplementary files 2A-F.(A) nELAVL 3’UTR targets validated in mice. Displayed are 37 genes that change significantly in their mRNA abundance in Elavl3/4 KO mice and that have 3’UTR binding in human brain. Included are mouse Entrez Gene ID and Symbol, the count of mouse 3’UTR CLIP tags, mRNA level log2 FC (fold change) in Elavl3/4 KO mice (KO/WT), and t-test results. Human Entrez Gene ID and Symbol, log2 cpm and the peak number, log2 nELAVL binding (CLIP tags within peaks were summarized per transcript), and log2 normalized nELAVL binding (CLIP tags within peaks were normalized for mRNA abundance and summarized per transcript) of 3’UTR peaks are displayed. (B) nELAVL intron targets validated in mice. Table containing exons that are alternatively spliced in Elavl3/4 KO mice and that have intronic binding adjacent to them (+/- 2.5kb) in human brain. Shown are mouse Gene Symbol, mouse exon information (mm9 and mm10 coordinates), the difference in the exon inclusion rate in Elavl3/4 KO mice compared to wilt-type (ΔI: WT-KO), adjacent mouse CLIP tags, information on experimental validation, human Entrez Gene ID and Symbol, human exon information (hg18 and hg19 coordinates), human peak information (name, hg18 and hg19 coordinates, PH (PeakHeight), PH normalized for mRNA abundance, and the position of the peak relative to the alternative exon (negative values indicate that the peak is upstream of the exon). (C) RNAseq data from IMR-32 cells. List containing 13100 genes that are expressed in at least one IMR-32 dataset (RNAi, UV stress, Y3 infection). Shown are Entrez Gene ID and Symbol, rpkm and log cpm for the different conditions, and the comparisons between the different conditions using edgeR (log2 average cpm, log2 FC (fold change), p and FDR values). If applicable, nELAVL binding information (peak number, log2 nELAVL binding (CLIP tags within peaks were summarized per transcript), and log2 normalized nELAVL binding (CLIP tags within peaks were normalized for mRNA abundance and summarized per transcript) in human brain) is included. (D) nELAVL 3’UTR targets validated in IMR-32 cells. List containing 743 genes expressed in brain that are changing in their abundance upon nELAVL RNAi and their nELAVL 3’UTR binding if applicable. Included are Entrez Gene ID and Symbol, rpkm and log2 cpm in mock and nELAVL RNAi treated cells, log2 average cpm, log2 FC (fold change), p and FDR values comparing the mRNA abundance between mock and nELAVL RNAi treated cells. Additionally, rpkm and log2 cpm in human brain, and the peak number, log2 nELAVL binding (CLIP tags within peaks were summarized per transcript), and log2 normalized nELAVL binding (CLIP tags within peaks were normalized for mRNA abundance and summarized per transcript) of 3’UTR peaks (if applicable) in human brain are shown. Top 3’UTR targets are indicated in in the last column. Transcripts tha [...]

Genes (731): GKAP1, CDON, LRRC2, MRPL27, SLC8A3, RASA4, OSBPL5, TIMELESS, STAT3, CDH24, SNX4, REST, COX6B1, IQCH, ABCC8, ATP2B3, PLCH2, PCSK5, ZNG1E, DHX29, PRPS1, CHST6, OLFM1, WIPI1, FCHSD2, TARDBP, TSHR, SEMA5A, KCTD12, PARM1, LAMA1, MAPK8, LIMCH1, AGAP3, GTF3A, SPG21, PDGFD, ATP5MC1, PKIB, MED30, LRIG1, EYA2, MAB21L1, TSPAN9, CTSL, FSTL4, CEP164, SEC61B, RRP36, CSNK1A1, LPAR1, RYR2, CELF5, ENPP2, TCEA2, NUDT21, ARHGEF25, VBP1, F3, FIS1, NDUFA5, SUSD2, ATF2, TSLIG3B, GAP43, TRHDE, RPS10, TPMT, PLXNA2, RBX1, COL14A1, MCUB, BNC2, JAG1, COLEC12, DDTL, ACSF2, GAB2, PYCR2, MYL6, LSAMP, FNDC5, PCDH17, PRDM8, ACSS1, MAP1B, RAB26, PTCH1, PRKCA, PLOD2, MEX3D, AQP1, ZNRF3, CXCR4, ZNF436, ATG16L1, LAMA4, SLC6A15, QPRT, VGLL3, ELAVL2, KANK2, DKK3, TIMP3, C14orf93, EPS8, GRM8, MEST, STK36, KCNJ6, PLD5, SEMA6B, SHF, DSCAML1, GLRX3, GAS2, SOCS4, BLOC1S2, CNDP2, CHRD, ABCA5, IFI44, ABHD5, FLNA, MMD, ARSF, RCN1, PGPEP1, NDUFB8, MEIS2, SLIT2, RNFT1, HSPA12A, SPRED2, PROM1, CLMP, CEP170, PGM5, PXMP2, WARS1, NME1, PFN2, TMEM160, GANAB, CYB5B, GOLPH3, DISC1, KCNMB4, SHD, DUSP10, RUNX1T1, PLPPR4, ABTB3, SFRP1, PCOLCE, RUFY3, KIF19, EIF4A2, GXYLT1, COL25A1, ATOH8, PLPP3, RPL7, MYO5C, HMGCS1, MGAM, MAGI1, CASP3, ST6GAL2, STAT5B, TPM3, EIF3C, TMC6, XKR7, ENOX1, DYNLL1, CD81, TRIM9, CARD8, DNAJA2, ATG4C, SPRED1, CAMK2B, BCL9L, KIF1B, KGD4, EFCAB13, KDELR2, PRKCSH, PRCD, NDUFS5, RPRM, PTPRM, EFR3A, PHETA1, GSDMB, C1orf115, TBC1D2B, UFL1, LRATD2, CYGB, RAB6B, PSMB4, RRN3, NGFR, MBD2, CLU, CCNI, TIMP2, G3BP1, CNN3, STK17B, GALNT2, ANTXR1, WDR47, CELSR2, ANTXR2, POLR1E, MASTL, SLC1A3, KLHL8, MRPS18C, KCNB2, IFT140, KIAA1143, CCNE2, RAI14, MRPL30, MLF2, CHST2, TRMT112, EBP, CFAP61, PTPRF, TAGLN3, GDI1, FAT3, MCCC1, MYLK, ARHGEF1, ARHGAP9, CNOT12, CDC42EP3, SSTR2, STX2, SCHIP1, KCNJ3, IGF1, PFDN4, PDE4B, VDAC3, SYT17, NEDD9, CD9, PTPRD, OSTF1, TBCB, RPS6KL1, FAM120A, PATJ, COPS2, YWHAH, DLL3, DAAM2, PPARGC1A, FEZ1, BICD1, PTGFR, LIFR, GFRA1, DDT, H2AC21, ABCA10, SCN9A, CHMP2A, DPP6, RNF2, PHTF1, SORT1, SRSF9, JAM2, NDUFAF4, NCKAP5, PENK, ATXN3, STMN4, DUSP4, PPARG, ARHGAP29, APOLD1, TACC3, PDE4DIP, PYROXD2, FGFRL1, SLC39A11, IGSF1, NCOA7, MARCHF11, TMOD2, MTX3, ENO1, TEAD2, AMER3, SVIL, LMO3, KALRN, TMEM64, MAN1A1, PCDH18, ACAT2, RSPH3, DTNA, LOXL4, ARHGDIG, ZBTB2, PNKP, BCL7A, PIK3R1, ATP5MK, ACTB, ATP6V0A2, KIRREL2, PALM2AKAP2, MAP4, ARL8A, CYCS, AFF3, EBPL, KIF1C, TRIM67, DPP9, DUSP16, GRIP1, FRYL, CALM2, ABCC9, UBE2Z, ARHGEF6, SLC16A10, SPOPL, AKT1, VPS37D, POLE4, FBL, SPRY4, PDE1A, NME2, NFKB1, H2BC13, THSD7B, GATM, CYSLTR2, ISLR2, DUOX1, ST6GALNAC5, TMTC4, ARK2C, RPS16, SLIT1, KIF13A, ARHGEF17, TCTA, COBLL1, PCGF5, NUTF2, RPL32, HHAT, RALGPS2, ANKS6, SHB, FOXN2, MRPL12, SETD3, NEUROD1, EPHA4, PLEKHA5, MYG1, COL7A1, GNAS, UQCR11, PDGFC, SHC4, PBXIP1, FABP6, SH3BP4, PLEKHH2, GRIN1, UBE2N, SOX5, USP31, CDC37L1, RPLP1, PGD, YPEL2, MXRA7, ADAM9, GLI3, APPBP2, MTPAP, CEP120, SNAP23, CPS1, SLC24A2, TENM4, MRPL48, DAAM1, ZNF117, CD46, DUSP8, UNG, SKP2, PRKACA, ELN, UBE2D1, PAM, PDIA5, INSM2, GALNT15, TSPAN13, DGKI, GRK3, FZD7, COMMD6, SVEP1, CDC42SE2, NDUFB6, RAPGEF6, PIK3C3, PFDN2, TEX9, HSBP1, UFM1, PSMA7, PTMA, KLHL13, SMC5, ELAVL3, CARMIL1, PEX5L, RBMS3, BAMBI, SLC4A8, DYNC2H1, DKK1, INSM1, PLSCR4, ADAM15, ERBB4, TTYH2, CDH7, PCMT1, LAYN, ABCC2, PHLDB2, ABCD4, DNAJC16, DPY19L1, CORO2B, ABCA12, GTF2H5, PTPN21, GLOD4, UTRN, ITPRID1, FIGN, HHIP, COL12A1, TNFRSF19, MRPL1, LYPD1, ACER2, PCDH8, ANK2, ADAMTS9, CERKL, ANO6, MCHR1, MGP, GALNT12, NEDD4, CREB5, FKBP7, ABCA9, SLAIN1, HES6, KREMEN1, EPB41L3, PPM1E, KIAA1614, NDRG3, VIP, CADM1, RGS16, ID2, HOOK3, SYT1, GPRC5C, KCNH7, SCUBE1, ADAMTS5, CRABP2, FRAS1, NHLH2, GRIK2, PRMT2, AK7, TTL, CACNA2D1, ETV5, INKA2, SCG2, ADAMTSL2, MXD4, NAPB, CDK5RAP3, RCOR2, VAPA, PRSS35, TOP3A, CSAD, KIF16B, TUBA1A, COL1A1, TSHZ2, MCAM, NPTX1, CCNJL, GALNT13, JUN, GADD45G, EIF3CL, MVP, PDE4D, SAMD4A, SDC2, GARNL3, ATP8A1, MAMDC2, CDAN1, CD109, ITGA4, NANOS1, PAFAH1B1, FOXC1, CALB1, ASCL1, ZEB1, CMTM6, PCLO, RHOBTB1, IGSF9B, APEX1, NEUROD6, LHFPL4, SHOC1, TNC, JARID2, SLC38A5, NCS1, GMIP, KIAA0513, PLEKHA6, CHEK2, DICER1, PLXNA4, ELL, ACOT11, MROH7, ITPRID2, CCDC88B, MRFAP1, GALNS, EGFL8, TNFRSF25, SLC44A1, LYPD6, PCDH20, ELAVL4, UNC5C, ZNF76, PSMC4, COL4A1, SREBF2, ATP2B4, OAZ1, SORBS2, IGF2R, CALM1, NDUFC2, FTL, AGBL1, ERLIN1, UBE3A, CPEB4, HDAC10, PSAP, TMEM200A, MGLL, SHANK2, LRRK2, ZC3H12C, SH3GL2, GPR39, PYGL, SH2D3C, MYCT1, GOLGA7B, ZNF219, ACTN4, HS3ST5, DOCK5, FDFT1, TAF8, ST13, EIF4E3, UTP14A, KCTD8, FAM171B, GFPT1, UACA, BEX3, TPGS2, ITPRIP, ADGRG1, COL16A1, TBC1D19, KIF5C, JPT1, TCEAL7, RAP1GDS1, CHMP1B, NRP1, COX7A2L, NRXN1, AGAP4, ADGRG6, SYT3, TMEM67, LONRF2, PDLIM3, RAB2B, PHC2, BDNF, CLSTN2, RUFY2, SCN3B, PAPSS2, PKD2, RFLNB, SEC61A2, FBN2, PODN, SERTAD2, PRKCH, MAN1C1, CRHR1, IRAK1, BHLHE22, HUNK, NELL2, GALNT6, MRC2, NFKB2, LEPR, REC8, SVIP, POLR2I, TMEFF1, GAS2L1, TM2D3, SLC44A3, PRELID1, RAPGEF5, IFI16, SFI1, IKBKB, SGCB, GNA13, SFMBT1, VAV3, ADAM11, PTPRK, BIN1, SLC10A4, LSM1, AP2M1, HMCN1, KLC1, EFS, LSM6, TUBB4B, POC1A, RASIP1, CCND1, RPP40, IGFBP5, SEMA4C, BAIAP2, APOBEC4, NENF, ZFAND1, SYT11, RNASEH2B, ARF4, TIMM50, PRODH, PIM1, MNS1, RPL35, OTULINL, EIF1B, LFNG, HTRA1, NUP210, MYO6, PPME1, ISLR, ZBTB46, GPR137C, MYRIP, SIPA1L2, CCM2L, MAD2L1, HRK, NDRG1, NEFM, DPY19L3, GRK5, BCLAF1, FKBP4, DISP3
Column: elife-10421-supp2.xlsx-2D_3_UTR_targets_IMR-32-GeneSymbol

Genes (385): TIMM9, FNIP2, PPFIA3, KCNT2, SIPA1L2, RBFOX1, PTK2, CAMK2G, XPO4, RHOT1, SMIM29, AASDH, ACAD8, TCF12, ANKRD12, RBBP6, EDRF1, GCDH, CNTFR, NEK3, BIN1, R3HDM1, BRPF1, TPM2, PPM1K, SYNJ1, DENND10, DPP8, NF1, ZNF438, CNKSR2, LGTN, APBA2, PRDM5, ESCO1, APP, STMN4, URI1, STAMBP, NRG1, SPAG5, CD46, SORBS1, HDAC9, RPL17, IFT38, ZNF227, MPHOSPH9, DGLUCY, GTF2F2, ZNF222, FERMT2, DNAJC19, ZNF615, FAM13A, WDR17, ST7L, SUCLA2, NXPE3, BCAS3, PPFIBP1, OSBPL8, ADGRL2, USP8, GATAD2A, UCKL1, CNTRL, PIGX, WIPI2, ZEB1, SEPTIN6, ATG9A, GNPAT, FKBP5, PPP1R12A, ZC3H13, GLS, CCDC25, PPFIA1, TRAPPC6A, ANK2, RUBCN, CARF, FLOT2, HHAT, GOPC, TNRC18, BABAM2, DCLRE1C, ZNF195, CHCHD3, TMEM126B, RAPGEF1, TBC1D23, NRCAM, DCTN4, MBD1, ARRB2, MAP2, BAZ2B, KDM6A, RPS6KB2, PPIA, SS18, ARHGAP44, NDUFA5, ST3GAL6, NPRL2, FZD3, DOCK9, NT5M, MTX1, AFDN, DCTN1, AACS, NEK1, LETMD1, RAPGEF2, ACOT8, CCDC14, ARID4A, FAM120A, SYNE1, CHD9, MEAF6, CKAP5, CLK4, EEF1AKMT1, ARHGEF10L, LYPLAL1, PLEKHA1, TIAL1, CERS6, SGCE, PAM, ARMC8, TARBP1, EBPL, CDADC1, SPATA7, ZRANB2, REPS1, PPA2, NIN, ATXN2, P3H3, SMPDL3A, ATP11C, MRPL43, DLG1, CDK10, SMG7, ITPR1, SCRIB, RECK, ZNF91, TSC22D1, PEX1, PLOD2, ZNF263, SUGP2, KAT6A, RHOC, MTMR1, ADAM15, SLC20A2, EPM2A, ZNF682, TJAP1, SGIP1, PEX5L, ELMO2, CDK5RAP1, DRAM2, HIKESHI, ACOX1, DTNB, SCARB1, WNK1, DERA, PTGES3, GBA2, MRPL55, RAD54B, ANKAR, TASOR2, MGME1, ZNF283, ZNF480, ENOX2, FGGY, STX3, GIT2, NUMB, ATP8A1, CARM1, TEPSIN, TCF20, DCAF6, NADK, IFI16, TRMU, METTL26, FIGNL1, PDLIM2, KDM4C, EIF2AK4, KIF2A, ZZEF1, RTF2, PEG3, STRADA, ASAH2B, CHIC1, PTPRF, GTF3C2, DCTD, AP1G1, AXIN2, ABI1, NAXD, NAPB, ERI3, USP54, MADD, VTI1A, MYO5A, MORF4L1, TSC2, PREPL, BCL11A, AGPAT4, APBA1, TNRC6A, HFM1, NSRP1, EPB41L3, NTRK3, FBF1, MPZL1, PTCD2, QRICH1, CLASP1, ELMOD3, SNX11, KDM3A, EML4, ASB1, POFUT2, MPDZ, MTRR, CHN1, MTSS1, DMXL2, NRXN1, FBXO16, GLT8D1, ADCYAP1R1, TP53I11, AP3S2, IFI27L1, BCS1L, ACIN1, ZNF711, BLTP1, ACOT9, ZNF211, DCAF17, SEC24C, MYO19, DOCK7, BRD7, UGP2, ZDHHC15, FEZ2, ADGRB2, SNAP25, TUSC3, CD47, ZMYM5, PCSK6, ARHGEF11, PRRC2C, ARRDC3, AP1AR, DENND5B, EWSR1, IKBIP, STYXL1, RAB30, CYB561D2, HERC4, NKAIN4, ZNF10, SLC38A10, ZDHHC20, HACL1, SLC25A19, VPS29, MACF1, MAP4K4, PHACTR2, SIRT2, ORC4, SERP2, DIS3, MARK3, RWDD3, NIPA2, YAF2, DLG4, EVI5, RIDA, TPD52, TMEM9B, PRKAB2, CSTF2, KIF1B, RBM26, URGCP, TOMM34, ZNF616, NSD2, SEZ6L2, VLDLR, FAM13B, RANBP17, KIF21A, GPSM2, PPFIA2, ZNF608, PIGL, KIF23, CS, ANK3, FNBP4, RAP1GDS1, MBNL2, NEO1, TSLIG1, UBE2D4, SCMH1, PI4KB, PPIP5K2, RIMS2, NAGLU, IFI44, TPM1, IKBKB, CNOT6, LRIG2, MFHAS1, ZNF846, FAM221A, SEMA6D, ADAMTS20, SLC15A4, TCOF1, CREM, TSEN15, ZNF484, GOLGA2, AKR1A1, PICALM, ARK2N, MPRIP, TEX9, UBE2F, PTPRN, PTPRS, VPS37A, ZNF573, UNC5C, FBXO25, AFAP1, DST, MCU, MYCBP2, TATDN2, RPL10, TAPT1, ZNF532, EPB41, FAM135A, TANGO2
Column: elife-10421-supp2.xlsx-2F_Intron_targets_IMR-32-GeneSymbol

Paper: PMC4798961
